Paper: PMC7062839
Gene lists read by software from the paper's tables and supplementary files (Rummagene). Names were converted to human gene symbols, whatever the organism studied; row order is not kept.

Column: 41398_2020_769_MOESM4_ESM.xlsx-Sheet1-Unnamed_5
Caption: association with MDD, Q(LOAD|MDD) showed an extremely strong signal, with FDR Q values ≤ **1**  Supplemental Table S1. Summary statistics for analysis of LOAD conditional on MDD
Genes (40): ACP2, ADAMTS1, AGBL2, BIN1, C1QTNF4, CELF1, CR1, DDB2, ELL, EML6, FERMT2, FKTN, FNBP4, GALNT18, HLA-DRB1, ISYNA1, LRRC25, MADD, MFSD2A, MS4A2, MS4A4A, MS4A4E, MS4A6A, MTCH2, MYCL, NDUFS3, NUP160, PICALM, PSMC3, PTK2B, RAPSN, SLC39A13, SORL1, SPI1, SSBP4, TRAM1, TRIM64C, TRIT1, XKR9, ZNF502

Column: 41398_2020_769_MOESM9_ESM.docx-0-Gene
Caption: literature search showed that these genes are also involved in non-neurological diseases (Supplementary Table S**6**)  Supplemental Table S6. Diseases involved the top significant LOAD|MDD proximal genes
Genes (6): CELF1, MS4A2, MS4A4A, MS4A4E, MS4A6A, SPI1

Column: 41398_2020_769_MOESM8_ESM.docx-0-LOAD_MDD_SNP_2
Caption: a Heatmap plot of tissue-specific gene expression data in **5**  Supplemental Table S5. eQTL analysis of the top significant LOAD|MDD associated SNPs in whole blood and monocytes
Genes (5): MS4A2, MS4A4A, MS4A4E, MS4A6A, SPI1

Column: 41398_2020_Article_769.nxml--Nearest_gene
Caption: of APOE region did not identify any SNP with FDR Q ≤ 0.05 (Fig. **2**)  Genes reaching statistical significance (FDR ≤ 0.05) for association with MDD conditional on association with LOADAREL1CCDC83CDH9CKBFAM65CFOLH1GCOM1HLA-DRB5KLC1LRRC25MICBMYCLOR4A47OR4B1OR4C5PDE4BPSORS1C1PTPN1PTPRJSDK1SLC22A23SMYD3SNAI1TMEM106BTRIM49BTRIM64CTRMT61A
Genes (27): AREL1, CCDC83, CDH9, CKB, FOLH1, GCOM1, HLA-DRB5, KLC1, LRRC25, MICB, MYCL, OR4A47, OR4B1, OR4C5, PDE4B, PSORS1C1, PTPN1, PTPRJ, RIPOR3, SDK1, SLC22A23, SMYD3, SNAI1, TMEM106B, TRIM49B, TRIM64C, TRMT61A
